Paper: PMC8728943
Source: Rummagene, which extracts columns of genes from supplementary tables. Genes are given as human symbols even where the study used another organism, and not in the table's order.

Column: 13075_2021_2697_MOESM3_ESM.xlsx-supplementary_data_S1-Unnamed_10
Caption: in the SVD to assess the significant components of variation (Additional file 2, Figure **S1**)  Additional file 3: Supplementary Data S1. 4794 differentially methylated positions (DMPs) identified associated with ankylosing spondylitis in the discovery cohort. Supplementary Data S2. 1,048 differentially variable positions (DVPs) identified with iEVORA algorithm in the discovery cohort. Supplementary Data S3. 4,144 differentially expressed genes (DEGs) identified associated with ankylosing spondylitis in the discovery cohort. Supplementary Data S4. 158 differentially methylated positions (DMPs) identified to be correlated with the corresponding mRNA expression levels of 112 genes in Pearson correlation analyses. Supplementary Data S5. The differentially methylated positions (DMPs) of 6 key genes identified in the Pearson correlation analyses were verified in the validation cohort
Genes (2010): JAML, MACROD1, CRYGD, RCVRN, KCNJ15, OTUB2, TBPL2, RALGPS2, NCAPG, GGN, GFPT2, CUBN, PSEN2, HPCAL1, PHF19, THRB, USP36, RIPOR3, USP33, LCE2B, XPC, SPPL2B, ZNF837, HLA-E, SYNPO, BLM, APMAP, DNAJC6, IPPK, LY9, IFITM1, FGGY, ARHGEF10, KLF3, PIK3R5, ASPA, VWF, TCEA1, PLCL2, RECK, SPTB, PRKAG3, PLEKHD1, APBB1, MGAT4A, GPR68, PLA2G4A, PRKCA, SLMAP, PRLR, OR4F6, AIM2, GATD3, NUDT3, SOAT2, SHISA5, GLRA3, DLGAP1, SERPINB13, PNKD, CSTPP1, TNS1, MSS51, TRIM55, ETS2, PLEKHG7, CYREN, SPTBN1, SERINC5, FARS2, CCND3, RNASET2, NR2F2, PRKACB, VSX2, GNAS, TPRG1, FNIP2, PTCH1, CCR7, SPMAP1, CHD2, CRACR2A, CTDP1, ENO1, ZHX2, MFSD2A, ZBTB46, PTPRC, PLCG1, FOXN3, CEP131, TRIM6-TRIM34, OR2L3, RAP2A, VPS52, GRK5, EXOC1, ADARB2, SSTR5, NCCRP1, PLXNA4, PRDM1, ARHGEF1, LRRC41, ADGRA1, HMG20A, ZBTB17, PPP1R2, TRAF7, RGS6, CD8B, ARHGAP32, ENTPD2, GNGT2, KIAA0930, PSMB8, APBB1IP, CACNG3, RNF144B, FAM194C, CCDC88B, KDM4B, SLC35F3, IL11RA, GIMAP4, CBS, JAK1, RNF11, OR2T3, OR2G3, HIPK3, RNF43, DAPK2, RCAN2, GALNT9, CDC14A, ABCC1, MPIG6B, SMIM3, ADD3, GBA1, LMX1A, CDC73, SGTB, PTPRQ, OPCML, SLC6A13, PDS5B, MCL1, PCNT, DCAF4L1, CTNNA2, DST, PRMT3, ACOXL, IGF2BP1, NUMB, OSCAR, LTBP3, SLC1A3, MAP4K4, PAX3, CAMK2A, TSPAN8, MICAL2, HORMAD1, MBD2, CARD8, STK17A, PDE4C, MAGI2, CD3E, CYB5D1, TNFSF13B, SRSF8, THSD4, TRAF1, NEDD9, TFDP1, PLXDC2, SMPD3, GJA5, ELL, GARRE1, ARRDC4, KIF25, SGCZ, DIABLO, IRF2BPL, HS3ST2, CHAMP1, BHLHE23, OR6X1, TOX, UQCC1, FCAR, TUBB, LRRFIP2, IFNG, CD2, RBMXL1, KCNJ6, RAB8B, SERPINF2, GFRA4, MAD1L1, FBRSL1, DYSF, ZNF423, PXDNL, SOBP, IKZF3, USP2, FMO1, PGPEP1, ITGB2, PANX3, IAH1, CASQ2, IGFBP7, ANKRD44, CBX4, CD44, LRFN2, SAMSN1, NOD2, DRD2, DBNDD2, MTA2, SUGCT, OLFM2, SUSD6, DAPL1, SSH1, DNAH6, AHRR, LCK, CFAP418, ZMIZ1, C1orf105, PDCD4, CABP5, LTBR, CPLANE1, SOAT1, DHX9, COLEC11, SMOC2, S1PR1, ARFGAP3, HIF3A, SAMD4A, APOBEC2, UHRF1, HECA, ARMH1, SORCS2, PI3, TUBGCP6, NARS1, RFX7, PPP6R2, FLT1, KCNH8, PRDM16, KIF21A, EMILIN2, CLU, ADORA2A, ZNF521, NOSIP, KCNA3, MYCBPAP, STAG3, LGTN, ASAP1, CXCL12, TSHR, IFT57, ELN, SLC8A1, C2orf80, SCN4B, SLC9D1, FAM167A, MUC16, CCL5, ACSL1, ATP8A2, SOX5, CTLA4, LIME1, CD28, CHD3, STRA8, CHLSN, ZNF853, IRF6, TIMP4, FGD4, NCK2, PNLDC1, RAD51B, TMEM232, HEG1, OTOP3, LRRC8D, SHTN1, STAP2, E2F1, OAS1, B2M, LRIG1, PRKCQ, UPF1, KIAA0040, SVBP, SMG6, LAMC1, KRT8, GAL3ST4, NYAP2, DUSP22, SHB, SNX1, CLVS1, DNAH7, DSE, MAGOH, VTI1A, LITAF, KCTD19, TMEM243, PLXNA2, LRRC8B, NRF1, CTNNB1, CORO2B, ZNF516, C9orf152, POLE, LHFPL2, MUC15, ZNRF3, ITGA1, RPUSD3, LDAF1, CXCR1, SLC39A11, BATF3, PDE4B, ARID3A, MISP, MYT1L, SLC44A2, NDRG1, PACSIN1, RCSD1, DECR2, PLXNC1, CAMKMT, PLCB1, PCCA, TMEM245, CNR2, ZCCHC7, VIPR2, CACNA2D4, PRKCE, RBMS1, TSN, TBX5, MOSPD3, TNNI2, DOP1A, WSCD2, TUBB6, IQCE, ZMYND8, XRCC6, GABRD, KIF7, CNPY1, RAB34, GLT1D1, COL9A3, DEFB118, RAB31, HK1, MAN1C1, CLIP4, SMYD3, COL4A2, TMED10, PDZRN3, NTRK3, UPF3A, INPP4A, MYO3A, BICDL1, ANAPC16, HSD11B1, RHOBTB1, MDFIC, AUTS2, CD55, SLC39A12, MAPK7, LONP2, CHST11, SCML4, LRRC8C, FAM117A, ATP11A, CTPS1, MAP3K7CL, NPTN, PELP1, RTEL1, SRPK2, FBRS, TMEM163, EN2, ARL4C, LRRK1, XXYLT1, RIBC2, GMDS, ZNF451, MYT1, STAU2, PCDHGA8, FNBP1, DOCK7, DMBT1, TG, CXCL14, ZNF418, MFAP5, IFT140, DDIT4, MAPT, MS4A3, TEX2, ATXN1, CDK14, CLIP1, UMODL1, DUS2, OR4C15, TAPT1, HIVEP3, CDC42BPA, PLEKHG3, MGST1, TBCA, ZC3H12A, BACH2, CD82, RAD51D, DLG2, KCNE3, RPP30, FAM110B, ZFAND2A, OSBPL5, MUC5AC, MTHFD1L, NFIX, PRTFDC1, PRRT1, ABL2, ADPGK, MUC20, MYH11, CHCHD2, RBM44, GRK3, CCDC42, STPG2, SRRM3, GNAO1, TEAD1, CCR6, CXCR5, TSPAN18, LAPTM5, FBXW7, LEF1, IL32, MCUB, SLC9A2, FSD1, SMARCA4, PPP1R16B, FGF23, CYP26C1, LAX1, FAM124B, CAPRIN2, PLD1, C1orf35, ABCC5, BIN3, SAE1, STIM2, PPFIA4, ADRA1B, TSPOAP1, SLC6A12, SPON1, CABLES1, PPP1R3A, ST3GAL1, TMEM175, WWOX, ALOX5AP, FBLL1, ZSCAN1, LTA, MED25, CYFIP2, BCAS1, RREB1, MAP4K5, OR5T2, BABAM2, USP7, HDAC4, HEATR5A, ASH1L, PRR5, LDLRAD4, SNX9, CYFIP1, BCL9, HCAR1, PDZD2, KCNMA1, KIF6, FAT3, BTBD16, MAP3K5, TMEM52B, KYAT3, RELB, USP44, DEFB126, TTC9, AIRIM, TTC38, RYR1, SLC24A4, AGAP1, GREB1, RASSF5, DIAPH1, NRXN3, FRYL, AOAH, TRIM8, HTR5A, SSH2, IL16, SH2D3C, CYTH1, CHRNA2, PAGR1, RAD17, USP10, DIAPH3, METTL9, MBP, TNFAIP8, EGFL7, TPO, MTF1, TCF7, FYN, OSBPL3, FRMD5, KIAA0513, MYL5, PEX6, RETREG1, RAB15, PFKFB3, TRIM69, AKR1B15, SLC5A5, NRXN2, C4BPB, ADGRE1, TTBK1, FILIP1L, ZBTB25, SFMBT2, LYRM4, IFFO1, ZDHHC7, DGKD, DAAM2, ABTB2, YES1, STIMATE-MUSTN1, DRC8, MAST3, DYTN, FEM1C, OAF, ZNF407, ANKRD2, PDCD1, TCHH, GABBR2, NOS1AP, KATNAL1, LY6K, NMT1, NCK1, USP31, COTL1, AFAP1L1, TIAM1, PID1, RNASEH1, TMEM38A, TENM4, OR1D2, GPSM3, SGCE, FOXO1, SMYD2, JARID2, CEP85L, SCRT2, ZBTB32, OR10T2, CACNA1A, IFT52, TECPR1, PHC2, TRIM67, PSMA1, ARL4A, MAP3K1, OR10J5, SYTL3, GRB2, ZDHHC20, LIMK2, RAP1GAP, DCLK2, CDH7, CD3G, NCOR2, TOGARAM2, SPOCK2, FLNC, BRD4, SH3TC1, NUP153, SLIRP, SETD1B, MUC4, ADAMTSL2, RETN, TTC39C, BRD10, MUC17, NXPH4, STK24, MUC12, AK1, OR56A5, CPD, ADGRA3, ADGRF1, CORO1A, PTGS1, MAP7, CREM, ARHGEF3, CD226, ARGLU1, LAT, RAB14, MAP3K20, DYRK2, RHBDF2, NUDT17, NEK6, NTSR1, HHLA1, GIMAP1, CARS1, CLEC16A, PDE6H, KCNC4, MEX3C, PLAA, PCDHA3, GSAP, SYN3, MAPKAPK2, PNPLA1, VPS53, LIMCH1, CAMK4, NMT2, ST6GAL1, KCTD1, B4GALT3, DYNC1H1, PILRA, ARHGAP25, SLC20A2, CSGALNACT1, FBXO32, GPR171, CYTIP, ITGB3, WIPI2, BCAN, TMEM131, FOXP1, LSR, NUDCD1, EPB41L3, LCOR, KCNQ1, TRAPPC9, PPP2R5E, CPQ, MYO9B, ABLIM1, SOCS3, IZUMO2, ARHGAP21, TRIM35, MED15, LAMC3, METTL24, NCAM2, PTHLH, ABCA7, RPS6KB2, POFUT2, NCBP3, PARD3, CCDC178, MSRB3, CRACDL, RLF, CERK, DTNA, IL12RB2, FILIP1, RALB, PCDHGA4, INKA2, SMCO4, IDO2, GDE1, ACTG1, IL12RB1, MAPK8IP2, GAS7, UCP3, PITPNM2, SLN, VRK2, RBFOX1, CYRIB, CDX1, GRB7, CCR8, CFAP45, TSGA10IP, PKD1L2, OLR1, LTA4H, HECW1, SLC38A2, GLCCI1, CAVIN1, CHN2, CAMTA1, S100A8, FAM228B, IL23R, AFAP1, LRMDA, STAT1, PINX1, CD48, CBLC, DTX1, ASCL2, ETV6, DUSP2, TSPAN14, PI4KA, MAML3, SDK1, CSNK1G3, RTN4R, RANBP1, GOLPH3L, LPP, OR51E1, EFNA5, STPG4, COX4I2, VANGL1, DENND2D, STX18, GALM, MCPH1, RBM19, ZNF385B, CES4A, C13orf42, CBX5, SARDH, MGAT5, STARD10, GPR161, FKBP15, PIGN, CREG1, LBP, GAK, PCDHGB3, GNG2, IQSEC1, XRCC3, RCAN1, INPP5D, COPS4, MBD6, ST6GALNAC1, PRKAG2, SLC25A2, OGA, SIPA1L1, FANCA, KDM2B, ADGRB1, SAMHD1, PRDM11, UPP2, FLOT1, CD6, ZMYND15, RPA1, GRK4, RCOR1, FOXK1, STK10, CFAP43, INPP4B, FAM171A2, C11orf87, LGR4, NCALD, RTN4RL1, IVL, C8B, TNIP3, MYO1C, CDC42SE2, CRPPA, FSIP1, FCMR, ERAP2, FAR2, JMJD1C, GIMAP7, PTPN6, GALNT18, TENM2, TBCD, CYTH4, ICA1, TRIO, MOV10L1, LSP1, SMYD4, SUN1, STON1-GTF2A1L, CMIP, DCPS, DTNB, TNPO2, HERPUD2, NOBOX, ZPBP, WDR88, SNAP47, ATP6V0A1, CCDC12, TMBIM1, CDO1, CHSY1, RALGDS, CP, VPS26C, DCLK3, MORC3, BMAL2, FNTB, PPFIBP2, RAI1, PCYT1A, LPIN1, JOSD1, BDH1, ASXL1, HMOX1, SREBF2, TACC3, CD70, FAM107B, WDR82, ERG, UNG, ZNF101, CLRN1, PRELID3B, IRF1, BTG1, ADAMTS6, UBASH3B, KLF6, SLFN12L, TNS3, HYDIN, WDR45B, MMP20, FBLN5, UBLCP1, SCMH1, MED12L, EPHB1, PHLDB2, BCL11B, ITM2C, TOM1L2, PTPN18, COA1, LPCAT1, VWA5B2, DOCK2, CMTM7, GTF3C1, FBLN7, NAA15, SLC1A1, KIAA0319L, ZNRF2, IKZF2, NR3C1, DTYMK, PRR23C, DCHS2, CHI3L2, CHRNA6, ATP5F1A, PCDHGB4, DOK7, SATB1, CHST13, NFE2L2, SH3BP5, ACOT7, TBC1D12, STX8, ASGR2, CD63, KCNN3, LUC7L3, C2orf81, CYTH3, ARHGEF4, COL23A1, WBP1L, CCL24, SH3PXD2A, FASLG, FGF1, ADARB1, GLB1, KDM5B, EHMT2, LCP2, ECE1, COPS9, ZNF257, PEX14, SERPINB7, CLASP2, DAPK1, PLEKHF1, STEAP4, EPHB2, TECR, ENOX1, RIPOR2, DLGAP2, LZTFL1, TRAT1, TIMP2, ARMH3, CDH13, IL1R2, OR6F1, ETS1, LMTK1, CENPF, SH3RF3, PGS1, OR5AU1, LAMP3, SIRPG, DUSP6, BRCA1, VAT1, CWC27, LIFR, WDR20, SOX15, ADCY9, SYN2, CDH23, TBC1D10A, GALNS, CHRNA1, SPSB1, CCDC81, IGFL1, ANK3, EPS8, AGBL4, RNF144A, POLR2D, MCF2L, MLXIP, CDH22, SYNPO2L, MCOLN2, RABGAP1L, PSTPIP2, PLEKHA5, TAGLN3, KLHL1, C17orf75, ABHD12B, PNOC, ZNF710, MARK2, ITGAE, FXYD1, SIVA1, RUNX1, SRGAP1, CHRNA7, TUT7, PCNX1, ZBTB20, KNDC1, MARK3, ETV3, PELI1, FMOD, FHL3, PTCRA, RESF1, KIAA1549L, HIVEP2, PTK2B, FBXO34, ALOX15, LHPP, ELMO1, GFRA1, ACSL6, CHRNA3, HSH2D, NEIL3, TOM1, C2orf69, AMZ1, ECHDC3, ECRG4, CRTAC1, TMC8, SLC25A46, OXT, SLC24A3, RPL13A, SKAP1, CELSR2, IRAG1, CXCR6, GIMAP5, NAPB, ZNF597, RDH8, SNX29, OXNAD1, KIF26B, SLC6A17, DNTT, GRAP2, CD200R1, SYCE3, FAM53B, SENP7, EIF5A2, CCNL1, TGM5, TTC34, GAD1, BATF, TPGS1, RNF166, ELAPOR2, MYO1D, GTF3C5, ASTN2, CAMK2G, CSK, LBH, PARP10, FAM131B, TMEM138, VHL, TNXB, KCNE1, TMEM220, AFF1, SLC4A5, CD1E, PPP1R11, SLC9A3, LIPC, PTP4A2, NUP210, JAZF1, SLC25A18, ODAD4, PPP1R18, WDR1, ARAP1, GNA14, USP20, TRPS1, HEMK1, ZFPM1, TMEM174, MICALL1, SP110, CDC42BPB, UNKL, TSHZ2, ESCO2, RWDD2A, ANKRD22, BCL2, RABGGTB, KLF2, GJB6, CDHR3, DEF8, DHX36, TCF4, SWT1, VPREB1, HTRA1, SLIT3, ST3GAL2, LMF1, ACACA, NEUROG1, KLHL22, FGF14, TGIF2-RAB5IF, PLXND1, SH3BP4, FRMD4A, RAB26, KL, UXS1, CORO7-PAM16, SYNE1, ENPP6, BSG, SGIP1, RBM38, TRABD2B, CYP24A1, SH3BP1, CENPM, ITSN1, UST, PKIB, ENOSF1, CTNNBL1, PRKCB, PDE2A, MYL12A, UTP6, FMN2, TNIK, PTH2R, RAPSN, CLEC19A, SORL1, APBA2, CAB39, NME8, EXOC8, CASP8, BAALC, KCTD11, TRPM1, DNAJB13, PROK2, DNAAF3, RAPGEF1, BRD2, ADAM19, PSMB1, NFKBIA, FAM20A, SRD5A2, SPIDR, RASGRP1, DDX6, CACNA1I, ZFHX3, ATP2B2, MACF1, CD7, MYH9, GFOD2, ZNF438, TSPEAR, LIPT2, BACE1, FXYD4, BCL11A, TRIT1, SF3A2, CUX1, UBAC2, HSPA5, CPEB4, PAG1, ROR1, SPARC, PRF1, RNF39, BRIP1, STK31, SLC1A7, ANXA11, WNK4, PRDM5, PTPRN2, CDR2, ERCC6L2, IFRD1, CSF1R, EIF4G3, MAP2K5, TEAD4, STYK1, CCND2, RYR2, FYB1, ACTB, CCL26, NIBAN1, SLC7A5, MYO5C, MTSS1, CCSER2, ATP10A, IRAK3, OR52B2, RUNX3, HIF1A, PCDHGA5, BTLA, ANKRD55, OVCH1, CEACAM21, CARS2, CD81, SPATA24, GNAL, LRTM3, CDCA7, ESM1, RAC1, EPHA2, OR4X1, DNAAF9, SORBS2, TTYH2, MAP6, SPI1, TMEM131L, RSPO4, SPAG1, ANKFY1, HERPUD1, IL19, BMP7, ELANE, SLC26A1, PPP1R17, KIAA1217, TC2N, COL11A2, CCDC66, CLIC5, RCN1, SESN1, CDC37L1, TM4SF20, JAKMIP1, ARAP2, PPP2R5C, DEFB128, ANKS1A, COLQ, SHROOM3, DCK, CDK2AP1, MLLT6, ZFP36, CLN8, MZB1, CELF2, PLB1, APOC1, EFCC1, COG3, MSI2, CNTNAP2, CREBBP, MLKL, PTGES3, ABR, TNRC6B, MAFG, APRT, LIN7A, TPM2, CDC25B, PRPSAP2, SPINT2, ARHGDIB, NR2F1, REEP5, ATP10D, SACK1F, ATP1A1, MOB3A, STAT3, RASA3, SGMS1, OR8U8, EPS15L1, DLEC1, PPP3CA, DMTN, NSMCE1, DGKA, CSMD1, IL23A, RWDD4, NFATC1, POU2AF2, KIF13B, YTHDC1, MELK, ATOH8, PHF12, VPS13D, STK17B, UTRN, MME, EPN3, PMEPA1, LHCGR, PKIG, MEGF11, TMEM132D, SCNN1A, KRTAP12-3, NSMF, AMPH, CYP2W1, ZAP70, TRPM2, KRTAP4-1, CDKL1, CRTC3, KIAA0232, CAPN9, HOXC4, OPRM1, CACNA1B, SLC34A1, KANK1, YWHAZ, ADAM23, CLEC11A, CHUK, FNDC1, NCOA7, GALNT10, TNNT3, GASK1A, CCDC88C, IFIT3, AKAP13, KRTAP17-1, P2RY2, TSPAN4, ST6GALNAC3, RHBDD2, DOK6, CBLB, SPATA13, MRPS25, MS4A1, NIPSNAP3B, CD244, GNA12, SLC22A15, GNG7, SYTL2, FGFBP3, SLCO3A1, CACNG4, IRF4, CDK5, LPIN2, NEK9, TPM1, GLDN, HCN4, RIMS4, ULK4, INA, EIF2AK2, SLC38A1, RCAN3, COL13A1, IGF2R, TMPO, KCNA6, DLGAP4, PC, AGO4, LARP4B, SDCCAG8, HSPA8, CUEDC1, RAB36, MCM2, CCDC57, ZFP41, CALCR, STMP1, FSTL4, CAPN12, OGG1, TACC1, LCP1, PTGER2, PTCH2, RORC, DNASE1L2, NIPA1, AP4S1, COL22A1, CCDC6, NDUFA12, SLC35B3, BAIAP3, TSLP, ADGRD1, THADA, SCRN1, CCDC198, POR, EMB, ACVR1, SCN1A, VGLL4, LRIG2, HLA-F, TKFC, AGPAT4, KALRN, PLEKHO2, HLA-B, ARID5B, SLAMF9, PREX1, ITPKB, GASK1B, PRKCH, PER3, PSAP, UBE2V1, MKI67, SNRK, WDR72, TRERF1, LGALS12, DIDO1, MPI, PCBP3, NDE1, NAV2, INO80, CALCOCO1, IGF2, ARID1B, APBB2, MGLL, SEMA4D, SUSD4, SPATA18, CLSTN1, TMTC2, ATG7, MEGF6, DTHD1, CDH26, ZNF250, UBR4, MOGAT1, SPINK2, PTPRCAP, ISG20, OTOF, SLC16A1, EYS, UGT1A6, RNF220, SLC25A48, RHBDL3, MYOF, MAML2, ARRB2, MPO, STAT6, RNH1, SEPHS1, ATP13A3, ERH, ZDHHC14, PXYLP1, ANKH, CEBPE, PTPN14, SNX24, CD3D, LMTK2, PIP4K2A, ANXA6, CLMP, RIN1, MBNL2, MYLK, NHERF4, COL9A2, PAIP1, LRPAP1, EEFSEC, CCDC172, ITPR1, RPS6KA2, MGAT1, SHANK2, SPMIP11, GNAQ, ANKFN1, KSR1, KLF11, ZNF337, SMAD7, ZRANB1, SPATA16, YWHAE, ZNF771, IKZF1, TMEM178B, DOCK6, STAB1, FBXO27, EGF, PAK1, CYP4F12, SVIL, PDE6A, GBP2, FXYD2, AMOTL2, HIPK2, OTUD3, AGAP3, NFATC2, CALR, FIBCD1, PPP1R10, SLA, KLHL29, TRAF2, CRP, CSDC2, TET3, SSBP3, PCNX2, CD96, AP3M2, ANO9, BCL2L1, PTK7, SRP14, ITK, ADCY2, LRRC8A, SH3GLB2, ITGAL, SCGB2B2, MAP3K14, TENT4A, SIRAL2, HNRNPC, SNX11, KIAA1671, MTURN, KLF13, VOPP1, PHACTR3, PAXBP1, CEACAM20, DMXL2, HSF2BP, SYNJ2, TGFBR2, NKAIN3, SPESP1, MAPRE3, LRRC20, RGS10, SLPI, KASH5, LRGUK, SLC52A3, VCL, CGNL1, NEK7, FAM217A, DPYSL2, RPS6KL1, RAB38, NT5C2, WDR25, KHDC3L, ANKRD28, PALM2AKAP2, CACNA1H, PDLIM7, PUS10, SCAF11, DGKG, ZCCHC14, BRI3, GALNT2, HTRA4, CDCA2, RAB2A, ANKRD11, TDRD9, CAMKK2, PHF20, RAB8A, NAA30, CRTAM, NUMA1, ADCY3, LINGO1, CCDC85A, NFKB1, TOLLIP, SIRT2, TAP1, ZCCHC24, SLX9, SUFU, ZDHHC13, IL7R, CLCN7, TBC1D10C, PIK3R1, ARMC1, CCDC150, HLA-DRA, ROPN1L, ATP8B1, QPCT, DDR1, MECR, EEPD1, PRPH2, AK8, SLC37A3, ARHGAP10, GLIPR2, APP, ACSF3, IL38, CDC42, TMEM79, NUP205, AURKC, MMRN1, APOL3, AFF3, ZFYVE9, FNDC3B, ACTR3, MTUS1, RGS3, NET1, CPNE5, ACVR1B, MGMT, HYKK, ENTREP1, ZBTB16, PEX5L, CYBC1, IFFO2, SLC9A9, RORA, PKHD1L1, UTP11, SNPH, C1R, NACC2, MRPS9, RAB11FIP1, TGM2, SPIN1, SPRED2, PDZK1IP1, DCUN1D3, SLC35B4, BEND7, ABTB3, DIP2C, ALDH1A3, NIBAN3, ZC3H3, FRAS1, SETD2, ABI3, SPMIP7, PLEKHA2, PDPN, NFKB2, ANKS1B, CLCN6, CERS3, RPL23, TMIGD3, TSPAN5, FKBP5, DMTF1, RNF19A, RNF216, MOB3B, SLC49A4, SPATS2L, AGTR1, KCNJ10, FYCO1, STARD13, RFPL2, CLCN1, YARS1, ICAM5, GNA13, GPRIN3, ZBED2, METTL22, IL4, TGFBI, MTMR4, ACTL7B, MAPK1, CLEC2D, POLD2, APOBEC3F, TM7SF3, PTPRT, CTIF, ARSB, TUNAR, RPH3AL, SLAIN1, DCBLD1, MFAP3L, TIAM2, PRUNE2, MYOM2, CHST15, SMOX, TMIGD2, L3MBTL3, UNC80, PILRB, XYLT1, ZNF385D, GRIN3A, UBASH3A, DPYS, TBC1D5, SH3RF2, HOXA9, NFIC, AKAP11, BCAT1, EIF4G1, JRKL, CDH4, RXRA, DLG1, ATM, ARK2N, MN1, CMYA5, PPIA, TTLL10, TRHDE, SLC5A4, SLC6A18, FUT6, COL25A1, LAPTM4B, LDLRAD3, SNRNP35, CXCL13, PRR23A, PLEKHG6, SLC38A10, ILF3, LRRFIP1, TMEM109, DMRT3, MFHAS1, RAB29, FBXO17, PRAG1, BTBD3, IGSF6, NDUFC1, RIN3, TRIM31, SLC7A6, SPTY2D1, KREMEN1, NBR1, MAN1B1, PLA2G5, GABPA, CEACAM3, ITGA9, PLEC, PCDHB14, EMSY, HLA-DOB, NFYC, STARD5, SOCS1, KRTAP12-4, HLA-DQA2, EXOC4, SLC15A4, CBFA2T3, IL15, CADM3, IL2RB, TESPA1, SIRT5, TMEM51, PAOX, VSIR, C10orf90, AP2A2, IL10RA, PASK, PTPRE, KCNQ5, GLB1L2, RHPN2, ST18, SYNPR, NRROS, ADAMTS1, RAB11FIP2, ABCG1, TDG, GFOD1, LYST, JAK3, NBAS, SLC3A1, UBE2N, CLK1, ARSG, GALNT6, PIK3CG, RPTOR, HLCS, ITGA11, MAP2K1, MTNR1B, SLC25A24, EDAR, FZR1, CRISPLD2, SCN9A, RAB43, PLEKHS1, TNF, RPS9, HCN1, DYRK1A, GPD2, S1PR3, DOCK10, BFSP1, PGM5, CDK5R2, ATG14, TOP1MT, CD247, CD27, EXOC2, F13A1, NRXN1, TAPBPL, NECTIN4, RHOH, MRTFB, PDE9A, ATAD1, CLMN, SRGAP3, TBC1D22A, IRAK2, EVL, DPEP3, PRKAR1B, RAB37, PARD3B, RTP5, IVNS1ABP, NTNG2, PCDHB12, SV2C, KLHDC8B, DNAI2, RBFOX3, UBE2D2, NAV3, CX3CR1, SCARA5, MMP24, SLC29A3, PCBP4, CCN2, MVP, RAD21, EP400, INAVA, ZEB2, CNN2, SAMD3, NEMP1, AKNA, UBAP2L, RNMT, AGFG2, SMAD3, MTFP1, CDK11B

Column: 13075_2021_2697_MOESM3_ESM.xlsx-supplementary_data_S4-Unnamed_1
Genes (110): MLXIP, SLC35B4, EGFL7, S100A8, TNNI2, PFKFB3, ABLIM1, CD96, TOM1, ZAP70, RCAN2, FCAR, TOX, FGFBP3, GATD3, FBRS, CHST13, SYTL2, CLEC16A, TRIT1, LIPT2, PTK2B, BCL11B, GNG2, GLCCI1, IL16, DEF8, UST, MED15, TUBGCP6, CDC14A, FYN, IKZF3, PTCH1, JAK3, KIAA1671, RORA, CDK5R2, PLXDC2, ZBTB25, HTRA1, CEACAM20, TBC1D10C, SNX11, OR52B2, UGT1A6, GLT1D1, TRERF1, CD3G, PHC2, TIMP2, UTRN, BAIAP3, BFSP1, OSBPL3, CRISPLD2, RAB34, HIVEP2, JAKMIP1, ASGR2, ZNF385D, RNH1, CLCN1, TMC8, ADCY9, TOGARAM2, VPS13D, CXCL12, CDK5, CYTH3, RFPL2, ACSL1, PPP2R5E, LGALS12, KCNE3, TECPR1, KCNQ1, PMEPA1, STARD10, ANKRD11, IRAK3, MGAT1, PLCG1, SPI1, LCK, NAPB, SMARCA4, SENP7, KLF3, LTBR, SLC6A13, TPO, LRMDA, SCML4, CLIC5, CREBBP, TCF7, CD55, LIN7A, EVL, NTSR1, DGKG, CCDC88C, PRKCH, ZCCHC14, KREMEN1, TSPOAP1, SLC44A2, NUP210, CHD3

Column: 13075_2021_Article_2697.nxml--Gene
Caption: the cis-acting DNA methylation and gene expression changes associated with AS risk. Among the **1**  The gene identified in CIT analysis for which transcriptomics likely mediates ankylosing spondylitis (AS) risk of DNA methylationCpGsFYNLCKTBC1D10CTCF7CCDC88CEVLNUP210HTRA1PMEPA1PRKCHPTCH1RFPL2
Genes (12): TBC1D10C, EVL, PRKCH, CCDC88C, PTCH1, NUP210, FYN, PMEPA1, TCF7, LCK, RFPL2, HTRA1
